Paper: PMC8803689
Source: Rummagene, which extracts columns of genes from supplementary tables. Genes are given as human symbols even where the study used another organism, and not in the table's order.

Column: 438_2021_1835_MOESM1_ESM.xlsx-Additional_File-gene_symbol
Caption: Supplementary file1 Supplementary File: Differentially expressed circRNA between LD and Sol. (XLSX 28 KB)
Genes (103): LDLRAD4 NFIX IFRD1 XPOT BMPR1A CNOT11 TMEM245 AMOTL1 TBCD PRKDC QSER1 TEX9 TNKS2 TXNL1 ABLIM2 BUD23 RNF7 NR1H3 ADCY1 CLNS1A ATCAY PMS2 ANTXR2 NARS2 RYR1 BRWD1 LNX1 ANKIB1 FBXW4 RNF145 EZH1 BRAF APBB2 NPAT PSTPIP2 HMGXB3 NR2C1 HERC1 MYLK4 PLIN1 NFYC RNF38 PAN3 ACAT1 MYPN XRN1 RAD23B DNM2 SUCLA2 CCDC6 VPS50 GULP1 S100PBP NUP155 OSBPL9 CNOT4 SEC24B MTMR3 ARIH1 ATRNL1 TBC1D14 SUGT1 PRELID2 PHC3 PCCB CSRP3 POLH HMBOX1 BRWD3 GKAP1 MTERF3 TAF12 ATXN10 IGFN1 PPP2CB KANSL1L EXTL3 RAB6A HSDL2 SEC31A EBF1 THUMPD2 PSD3 SETX GRIPAP1 ANKRD28 ESRRG TMEM65 NCOA6 RBM26 ANK3 WDR27 WRN PARL DTNBP1 SNX25 PSMC6 DYRK1A TUBD1 ANKRD17 MINDY3 ANKRD12 HERPUD2
